Paper: PMC2965702 (part 3 of 3)
Gene lists read by software from the paper's tables and supplementary files (Rummagene). Names were converted to human gene symbols, whatever the organism studied; row order is not kept.

Column: 1755-8794-3-45-S2.XLS-all_interaction-Unnamed_1
Caption: Candidate genes, responsible for the diseases (T**2**)  Additional file 2Complete 'text-mined' data set  Click here for file
Genes (31): IDE, ENPP1, ADIPOQ, UCP3, HHEX, HNF4A, SOD2, ICAM1, VCAM1, NRF1, GSR, ACE, SLC2A4, S100A9, PPARGC1A, AGT, IRS1, NR3C1, GNB3, EXOSC4, TCF7L2, KIF11, KCNJ11, VDR, RRAD, CDH13, SOD3, STAT5A, IGFBP5, PPARG, UCP2

Column: 1755-8794-3-45-S2.XLS-all_interaction-Unnamed_2
Caption: Candidate genes, responsible for the diseases (T**2**)  Additional file 2Complete 'text-mined' data set  Click here for file
Genes (859): NDUFB6, IRS2, BCL2L1, ACTL6A, MCC, FGG, NCOA1, AP3M2, PRPF6, PIK3CA, MAS1, EZR, RAD54L, NDUFAB1, NDUFS4, HNRNPD, SOCS3, NDUFA11, GYS1, SYK, IL13, GNL3L, NFKB2, NFKB1, PPARGC1B, UBA52, ABCC9, PDIA4, MAF, VTN, TRAF1, XRCC6, NR0B2, GNG13, PRKCQ, ASAH1, PIK3R1, CAMK2B, GNL2, BAZ1B, CTR9, PTGES3, LHX3, IGFALS, AKR1A1, NRF1, IL4, ADIPOQ, ANKS6, YWHAG, NDUFA10, PRCP, MT-ND4L, LSAMP, CDH5, LEP, IL4R, PRKCB, EIF5B, GTPBP4, KLC1, PPARD, ATP2A1, HEATR1, MLST8, NMI, PTPN11, FN1, GADD45GIP1, ITGB1, CD44, NDUFB4, IGF1R, PCSK6, GADD45A, PARP1, RPL19, RNASEH2B, KPNB1, CTSD, ESR2, MYH8, CDH1, UQCRFS1, PDK2, CEBPA, ARF6, NR3C1, NFE2L2, PPID, ETS2, AKT2, CDKN1A, MAT2A, PSMD8, ACOX1, CMA1, GTF2B, CSNK2A2, CSNK2A1, H2BC21, PCNA, AGTR1, CTBP2, HSPB8, PRKAA2, SPN, CST1, DDX54, GNG10, POU2F1, TEK, DNPEP, RRM2, AP3S1, TOP2B, RAD1, SMAD4, RPL37A, TLE1, GNB4, UPF3B, NDUFV3, GCG, EIF4E, UQCRC1, NCOR1, PML, ACACB, CD28, RAD17, ATP6V1D, ESR1, RPL4, PYGB, ITGAD, NDUFS5, GNA14, IDH2, YWHAQ, NDUFA3, NDUFS7, PHGDH, CD40, ICAM3, EDF1, CISH, CCT6A, PTMS, BCR, MAPK15, P4HB, DDX18, VCAM1, ATP2A3, PKM, GNG3, SOS1, DYNC1I2, SMARCB1, NDUFS3, EXOSC6, OGDH, POU1F1, GNG11, CCT2, EEF1A1, SELENBP1, IDH3B, NDUFC1, NDUFV2, TLX3, MT-ND3, ARHGDIA, HNF4A, SFN, UCP3, CD4, CCND1, PUM1, CBLB, GET4, ATP2A2, GNAI2, PRKAR2A, NR2F1, HOXB1, EXOSC4, USF2, EGF, AGTR2, COPS6, PREP, ALK, JAK2, IPO8, ITGB7, UQCR10, NUP50, BAG6, PDPK1, NDUFV1, IL1RN, SMARCE1, PRKAR2B, NME1, AGT, GCN1, ETS1, CALML3, STAT6, RBFOX2, VDR, RXRA, TSEN15, ITPA, FAHD1, NDUFB5, PDHB, NCOA4, TGS1, SLC7A8, CCNT1, STAT4, XRCC3, PSEN1, RXRG, ADIPOR2, NR1H4, GAST, CPSF2, TFAM, USP7, TUB, CTBP1, RARA, CDK9, PRDX2, RRM2B, NDUFA12, CXCL8, NDUFB9, PDGFRA, DHX37, ROCK1, HNRNPU, EIF4G3, PPP2CA, HSPB1, WDR46, PPIB, PTPN2, THBS1, ABCC8, EXOSC10, DCAF6, CST4, DDX6, CD48, KRTAP4-12, PAPPA2, PSMD7, CRK, VWF, JUN, SKOR1, CSNK2B, MED24, TF, PMM2, COPA, H3-4, VHL, COX6C, POU2F2, SEC16A, PSMB2, PGD, YWHAH, SELL, ZBTB20, GNB1, EXOSC1, SLC25A31, ZEB1, DLD, FKBP4, KLC2, COPS5, MRPS2, UPF2, VDAC1, PPIF, FAR1, TRIM24, MAP1S, COX8A, MT-CO1, EXOSC3, EIF2S3, MT-CO3, FYN, EMSY, JUP, RPL15, DNAJB4, PSMC3IP, IMPDH1, ADAM12, NFE2, FKBP10, INS, MT-ND2, IL7R, ADA, SOX10, PTH, GNG2, MAFF, WDR59, DYNLL1, TPO, BTK, MAGEA12, HIF1A, CRNKL1, UBE2I, BRCA1, PABPC4, NCOA6, PPIE, GSR, FOXO1, BAG1, P3H1, MAPK1, CCT5, PRKACA, SMARCD1, PUM2, BMX, GNAT2, HLA-B, IGFBP6, SRC, CACTIN, H2BC13, PROX1, ITGB2, GNAT1, PYGM, TPM2, ACACA, KIAA1549, PRRT2, IL2, NUP107, BDKRB2, IKBKB, PRKCD, POLE2, SNX3, DNTTIP2, STK16, FH, MTREX, MVP, FER, PDIA2, TBP, MYO5B, FBLN5, ACE2, MAFG, DNAJB5, YWHAB, NRAS, HUS1, TRIM28, SUCLA2, CTLA4, APRT, RBFOX1, DCP2, NCOA3, CAMK2A, PRDX1, STRN3, GNG4, SUPT16H, ITGA4, GNA11, IPO7, DXO, DCTN1, SURF6, BCL6, ACTN4, MT-ND1, PLCB2, MSN, HEXA, SUB1, CDK7, LDB3, EIF4A2, ERBB4, PTP4A2, PWP1, RPS10, GCH1, SUMO4, JAK1, UQCRC2, CHAF1A, GCGR, EPAS1, SDHB, CCL17, MAPK8, ZBTB45, COX4I1, TGFBR1, RB1, OPCML, SUCLG1, FGR, RDH8, GYS2, IDH3G, DDX17, CEBPB, UBE2N, CFTR, ARID1A, PHIP, CTNNB1, KCNJ2, VAV1, ACTR2, SLC25A27, CCNB3, GET1, S100A12, GNAQ, MT-CO2, CAV1, PPP1CA, XRN2, HSD11B1, NR1I3, NPPB, CREB1, SNX12, ESRRG, SIK2, SNW1, PPP5C, GNL3, PRKAR1A, MDM2, NTRK1, ABCE1, LHX4, SSRP1, SNCG, ZEB2, MARCKSL1, MAPK9, IKBKG, INSR, ATIC, CDK4, EIF1B, GNAS, PAK2, NDUFA5, VDAC2, RBL2, ARHGEF7, COX7B, ITGAM, VAMP2, STAT5A, ELANE, PARN, NRBF2, SMARCC2, CD2, NDUFS8, EGFR, NDUFB1, CFL1, ATP5F1C, RELA, EIF4G1, LDHA, NAT10, SS18L1, PYGL, AMY1A, GNGT2, ADCY1, PDCD11, HNF1A, IFNGR2, SDHD, BACH1, CHUK, HSP90AA1, SAR1A, YWHAZ, ACE, GNAI1, SERPINH1, NDUFS2, NDUFA1, PIK3R2, NDUFB3, ACTN1, RASSF1, RAD51, PGM1, SRP54, HMGA1, ACVR1, CSF2, NUCLEOLIN, TSLP, EXOSC8, LRRC8D, RAN, ONECUT1, SOCS1, PTPRC, NR2F6, NDUFA2, HSPA5, KRAS, NOP56, SAP130, CD58, UBB, COMT, CYC1, PES1, USO1, GADD45B, SNAP23, COX6B1, DOK1, ITGA5, BACH2, PDP1, IRS1, IVL, KIT, HADH, PGM5, SLC3A2, ARF3, PRKCA, SRSF6, NEK1, PRTFDC1, NOC3L, STIP1, EIF4A1, CPAP, ZNHIT3, GADD45G, UBTF, TDG, IL5, EIF6, LCK, EPOR, ITGAL, MT-ND4, IL2RG, THRB, NDUFA8, SYT1, DNAJB1, PGM3, IARS1, PUM3, CD247, MED14, RIPK2, RPF1, NR3C2, S100A10, RAB3C, NDUFS6, UQCRQ, COX5B, TMEM184C, GNG12, PBX1, MAP2K1, CTSG, NDUFB2, KPNA1, CDK6, NFE2L3, NDUFB7, HRAS, ERCC4, COX6A1, IGF2, LIAS, ADCY8, IL3, PDHA1, ITGA9, PRKCG, CBL, HSPA1A, GHR, EXOSC2, UPF1, KCNJ8, AURKA, MDH2, SLC25A5, CALR, GNGT1, STAT3, EEF1A2, NDUFB8, MPZL1, SMAD2, CALM1, GC, DNAJA2, NDUFC2, CREBBP, FHL2, AGPAT2, GNB2, SMARCA4, GAPDH, BPTF, HSD17B1, BSG, MT-ND6, AKT1, CCT6B, TCP1, IDE, CRKL, NDUFS1, NDUFB11, EXOSC5, NOL6, FCER2, CYCS, UCP1, EHD2, EXT2, SMAD3, KPNA6, ENPEP, ATP6V1A, TYK2, CDH13, UQCRB, SLC25A6, CSF3R, SKIC3, CBS, PTK2, RPIA, TP53, RNF14, ETF1, IGFBP2, SMARCA2, CCR5, FES, BRD8, EXOSC9, SRSF5, MAPK3, BRCA2, SNAI2, COX7A2L, NFYC, GRB14, COX7C, RPS3A, POLE, ALDH7A1, MT-CYB, XRCC5, RAD9A, RAF1, STAT5B, GNG7, C1QTNF5, AP3M1, MT-ND5, F2, PELP1, HAT1, EXOSC7, MAFK, SMARCC1, ECD, VDAC3, PRKDC, PPARG, SP1, DCTN2, RBM28, SPP1, PDLIM5, NDUFB10, CCND3, MED1, HK2, LIPT1, NME2, POLR2A, SERPINE1, MYO5C, NDUFA7, CCT3, PTK2B, SUMO1, FTSJ1, PRG2, MAT1A, SLC25A4, RPP30, GRAP2, SRSF4, GNB3, NDUFA13, TNIK, DUT, RAD52, ARID4B, GNAO1, PCSK5, COXFA4, DDX5, RBM34, IMP4, PDGFRB, NDUFA6, CAMK2G, SREBF2, GPN1, COX5A, ERCC1, KPNA2, PMM1, GNAI3, ARFIP1, PIK3R3, GNG5, JAK3, SHC1, PRDX4, UTP20, PDIA3, ATM, NCOR2, GNG8, RPF2, UQCRH, IGF1, ZBTB16, ESYT2, FABP1, GTF2IRD1, NR2C2, NPM1, PRKCZ, CD8A, NDUFA9, S100A8, UQCR11, SELE, RAB4A, EWSR1, DAXX, BOP1, HIF3A, LSM8, HDAC3, NCOA2, FOS, MYBBP1A, STAT1, PTPRF, H2BC1, MYC, IGFBP3, SS18, TGFB1I1, SKIC2, HSPA9, EFEMP2, DAP3, GRPEL1, MYO5A, TSG101, IRF2BP1, UCP2, EP300, KLHL41, SBDS, CFAP20, APP, IL2RB, PIK3CB, AHCY, RAC1, XRCC2, CCL22, ZBTB7B, HCFC1, TXN, SLC2A4, CAMK2D, PPARGC1A, GNAZ, FBL, AR, MEF2A, NOL10, STAT2, IL2RA, MEP1A, SOX8, PPAN, PPRC1, OPN4, MAPK14, NRIP1, GRB2, PPARA, DIS3, RPS3, MECR, PTPN1, RAD50, IKBKE, SEC16B, IMPDH2, MPG, PSMB3, YWHAE, PCSK7, KNG1, AIMP1

Column: 1755-8794-3-45-S2.XLS-all_interaction-Unnamed_5
Caption: Candidate genes, responsible for the diseases (T**2**)  Additional file 2Complete 'text-mined' data set  Click here for file
Genes (18): MEF2C, S100A9, COL8A1, ADAMTSL3, ACE, LPP, PPARG, ICAM1, CCL20, VCAM1, AGT, NOS3, GNB3, TGFBR2, SYNE1, CDH13, TNFSF11, ADIPOQ

Column: 1755-8794-3-45-S2.XLS-all_interaction-Unnamed_6
Caption: Candidate genes, responsible for the diseases (T**2**)  Additional file 2Complete 'text-mined' data set  Click here for file
Genes (280): PMM2, PGM5, ENG, RXRG, ATP5MF, ASCL1, CD44, S100A10, KRTAP4-12, ARHGEF7, CXCL8, AGTR2, CCL22, VCAN, EWSR1, ALDH7A1, PRG2, CFTR, ELANE, AGTR1, GNG8, ACE, SRC, ADCY8, PIK3R2, CDK6, ADIPOQ, HDAC4, GNG5, SP1, ITGB7, GNG3, GNG4, GNAI1, CCL2, ITIH1, NCOA2, ACVRL1, SNX6, ATP2C1, ITGA5, GATA4, GNAI2, CCT6B, ADCY1, SS18L1, GNG13, MARCKSL1, HDAC3, ITGB1, S1PR3, RB1, VCL, CTSG, SMURF1, DAXX, PAK1, MAPK7, GNAT2, VCAM1, EFEMP2, PRCP, MMP1, SOX18, SS18, PPARD, SELE, TRIP6, HDAC7, CCT5, EIF3I, NFKB1, PTPRC, NCOA6, TGFBRAP1, ICAM3, CD58, KCNK18, BRD8, TCP1, CTNNB1, FGG, TCF3, TGFBR3, GCGR, IL2RA, MED24, EZR, CMA1, GNA14, SAR1A, PPARA, S100A8, NPPB, TGFB1, ATRAID, CIT, ARHGEF6, ACE2, SMAD3, RAC1, ZHX2, CD48, PPARGC1A, ENPEP, ITGAD, UBQLN4, HTR1A, DCTN2, DNTTIP2, GNG2, NOSIP, HAT1, USF1, TRAF6, CCT2, ACTR1A, NFE2L2, ASAH1, ADCY5, PMM1, ADAM19, MAPK8, TSSK1B, UFC1, SEC16B, ITGA2, TGFBR1, MAPK3, MMP3, STRAP, CDKN1A, GADD45G, GNAT1, DISC1, VASP, EDF1, MAPK1, DAB2, CCL17, NRIP1, ACTR2, TWIST2, CDH5, ADIPOR2, AP2B1, IL5, CAPN1, ITGAM, SMAD6, TP53, DNPEP, PML, NFKBIA, PREP, KLHL12, GNB2, NCOA1, CDH13, MSN, EGFR, NCOR2, ACP4, GNAS, GNG12, CLU, SELL, CAV1, ZFYVE9, GNAO1, TNFRSF11A, GNGT2, SMAD7, EP300, DUT, GCG, MDM2, GNB1, HDAC5, NCOA4, CD28, RBL2, MEF2A, EMD, SYT1, CALCR, SMAD2, VGLL4, PTK2B, ACTN1, BDKRB2, SHPRH, IL13, PPP2R5A, ATIC, HTR1D, ITGB2, CD4, GNA11, AKT1, TGFB1I1, RXRA, NCOR1, SLC7A8, ITGA4, PIK3R1, CD40, ITGAL, CCR1, MAS1, MEF2B, NOSTRIN, ADAM17, GNB3, EIF2S3, TRAP1, IL2RG, MRPS2, PLCB2, VWF, CDK4, MMP7, CCT6A, SMAD4, TGFB2, PRRT2, ITGA9, VAV1, PXN, SPN, S100A12, ITGA1, FABP1, CD2, TGFB3, COMT, GNG10, AGT, USF2, GNAQ, CCR6, IL2RB, MED1, MEP1A, CREBBP, EIF4E, GNG7, SEC16A, VGLL2, GNAZ, MEF2D, CCNB2, GNAI3, GNB4, GADD45B, NME2, LMNA, GNG11, KNG1, CD8A, HSP90AA1, CCNB1, EDNRB, MAPK14, PGM1, NR0B2, MUSK, GNGT1, SLC3A2, FCER2, TNFRSF11B, BDNF, NOTCH1, ACTC1, NMT1, CCT3, HMGA1, PDGFRB, ACLY, COL8A2

Column: 1755-8794-3-45-S2.XLS-all_interaction-Unnamed_9
Caption: Candidate genes, responsible for the diseases (T**2**)  Additional file 2Complete 'text-mined' data set  Click here for file
Genes (13): AGT, ICAM1, PPARG, ACE, UCP2, VDR, UCP3, GNB3, ENPP1, TPP2, NOS3, IRS1, NR3C1

Column: 1755-8794-3-45-S2.XLS-all_interaction-Unnamed_10
Caption: Candidate genes, responsible for the diseases (T**2**)  Additional file 2Complete 'text-mined' data set  Click here for file
Genes (407): PIK3CB, YWHAE, POU1F1, FGG, ACTR2, MDM2, COX6A1, PIK3R2, IKBKG, GNAI3, MCC, COX7A2L, IL13, KPNA2, NDUFB6, COX7C, ITGAL, YWHAH, HDAC3, STAT3, SYT1, PGM5, NDUFA5, CSNK2B, NDUFB11, NDUFA9, AKT1, CAV1, SP1, GNAQ, HNRNPU, STAT5B, RNF14, NCOA1, RXRG, COX5B, CD28, GNG2, MAPK8, MAPK9, UBB, AR, SUMO4, NDUFV1, PRKCQ, CRK, SFN, PHIP, CHAF1A, ONECUT1, PPP5C, NDUFA8, EZR, CCT6B, GRB14, TGFB1I1, GNAT2, PRCP, TYK2, NDUFA10, MT-CYB, CSNK2A1, SUMO1, ITGAM, SMARCD1, HLA-B, FKBP4, PTPRF, SMARCA4, PTPN11, PRKACA, NCOR1, PRKCG, UQCRFS1, DNTTIP2, ETS1, MEP1A, MT-CO1, CEBPA, GNG5, MT-ND2, GNG11, NDUFA1, TXN, NDUFA13, XRCC2, CCND1, MED1, ATIC, SNW1, BDKRB2, RELA, FCER2, CEBPB, COX4I1, CD44, JUN, NMT1, PPARA, JAK1, SMARCA2, DOK1, NDUFA2, NFE2L2, ARHGEF7, MT-CO3, SOS1, UQCR10, YWHAQ, ITGB2, HAT1, TGFBR1, PPP2CA, NCOR2, ACVR1, NTRK1, BDNF, NDUFA11, TDG, GNAO1, EWSR1, INSR, SELENBP1, GNG10, ENPEP, LEP, IL5, ASAH1, SIK2, EDNRB, GC, STAT1, STIP1, DCAF6, BAG1, MAPK1, YWHAB, NFKB2, AGT, ZHX2, MAS1, STAT5A, NME2, NDUFB9, ADCY1, GNB4, PMM1, CREB1, FOS, FES, MT-CO2, ICAM3, UCP3, FER, PDXP, NPPB, DNAJA2, SOCS3, CCT2, GNB1, PTK2, GNAT1, CYC1, JAK3, SAR1A, NDUFS4, PDPK1, SMARCB1, PTK2B, NDUFC2, PRPF6, PTH, SS18, FABP1, NDUFB4, COX5A, GNG8, PPARD, SELL, PELP1, ALK, RXRA, BAZ1B, XRCC3, PRKDC, UQCRC2, MT-ND6, PBX1, COX7B, HOXB1, ZBTB16, PTPRC, TSG101, CD2, TP53, PIK3R3, BCL2L1, GNG13, SEC16A, SLC2A4, HSPA1A, TCP1, GCGR, MT-ND1, IRS2, GRB2, SMAD3, GNA11, NPM1, IL1RN, DCTN2, ECD, RAD51, CDH1, UQCRQ, AGTR2, GNAZ, GNB2, COX8A, DDX54, NDUFS3, EDF1, SLC3A2, INS, DUT, PPARGC1A, DYNC1I2, ACE, UBE2I, MSN, IKBKB, PPP1CA, NDUFV2, CD4, SOCS1, GADD45B, GNAS, TBP, CMA1, NDUFB10, NR3C1, CD48, POU2F2, RARA, MAPK15, CDK7, MED24, AGTR1, NR3C2, SMARCC2, GNG7, SUPT16H, COXFA4, ADA, NR0B2, HSP90AA1, UQCRB, NCOA6, GNAI1, NDUFA3, EGF, NDUFB2, EIF2S3, YWHAZ, COX6C, GNG3, PIK3CA, GAST, NDUFS5, NDUFAB1, CHUK, ATP2A1, IDE, PREP, SEC16B, NDUFS8, IL2RA, PRRT2, NDUFB1, TUB, NR2F6, PRG2, GNAI2, IL2RB, NDUFA12, NCOA4, UQCRH, CCT6A, CDH5, MT-ND5, IL4, CD40, SS18L1, CTSG, IARS1, NOSIP, SPN, PTPN1, MT-ND4L, ROCK1, HMGA1, NRAS, GNA14, ADCY8, NDUFB7, ATP2A2, ATP2A3, GHR, SMARCE1, UQCRC1, NDUFV3, NDUFC1, JAK2, SLC25A4, UBTF, IGF1R, NDUFB8, BRD8, PPID, PTMS, GNGT2, GADD45G, NOSTRIN, EGFR, SMARCC1, RAF1, MRPS2, PRKCD, GNG4, KNG1, MED28, MT-ND3, TRIM24, DAP3, ACE2, GNB3, PTGES3, PPP2R5A, YWHAG, CREBBP, NDUFB5, UQCR11, VDR, NDUFB3, CYCS, NRIP1, POU2F1, ITGA5, BCR, CCT5, NDUFA6, PTP4A2, GNG12, CALR, MT-ND4, NDUFS2, NDUFS6, IFNGR2, GTF2B, FYN, IL4R, DNPEP, VAV1, STAT6, TRIM28, AP3S1, ACTL6A, GNGT1, ARID1A, UCP1, MAPK3, COX6B1, ETS2, PLCB2, SLC25A27, PGM1, IL2RG, NFKB1, MED14, NDUFS7, PIK3R1, NCOA3, EP300, NCOA2, SLC7A8, COPS6, NUCLEOLIN, KRAS, ALDH7A1, GCG, CCT3, CALM1, ARHGAP44, TOP2B, PRKCZ, MED9, ARHGAP17, PSMC3IP, PMM2, NDUFA7, COMT, NDUFS1, CD58, CCND3, HRAS, UCP2, FGR

Column: 1755-8794-3-45-S2.XLS-all_interaction-Unnamed_13
Caption: Candidate genes, responsible for the diseases (T**2**)  Additional file 2Complete 'text-mined' data set  Click here for file
Genes (26): AKR1C1, OGG1, RAP1A, RAC2, ROS1, NOS2, ICAM1, PRRT2, IFNG, IL1B, HSPG2, IRS1, FOXO1, VCAM1, HFE, SOD3, CYBA, XDH, UCP2, NOS3, RAC1, MPO, SOD2, ANGPT2, AKR1A1, PIM1

Column: 1755-8794-3-45-S2.XLS-all_interaction-Unnamed_14
Caption: Candidate genes, responsible for the diseases (T**2**)  Additional file 2Complete 'text-mined' data set  Click here for file
Genes (656): NCF4, MT-ND1, ZHX2, NDUFS4, ATP2A3, WAS, NHLH2, HACD3, SPARC, EEF1B2, APOA4, SKOR1, ARHGDIA, PGM1, RASIP1, NDUFB10, HSPA1A, DPP4, CCT3, GNL2, GDI1, HOXA5, ELOA, PPARGC1A, PLD1, IL4R, YWHAQ, COX6A1, SND1, GPN1, PRKCD, APP, DOCK1, EGFR, HSPA9, IKBKB, PTPN11, TUB, DNAJB4, PARD6G, CD48, ADH1C, MCF2L, RRM2B, MT-ND6, CCT5, WDR59, PFKP, AGTR1, ATP6V1D, PAX3, EIF5B, EXOSC4, INSR, PIK3CB, ALPK1, CYCS, PYGL, BIN1, TNFRSF12A, CTNNB1, UQCR10, MTHFD1L, UQCRC2, MTHFD1, PDE6D, NDUFA6, NDUFB5, PRPF3, LCP1, PHIP, CDH5, APOA2, IQGAP2, IL17RA, IRF1, PLEKHG2, KMT2A, MAZ, VAV2, IL17A, LIF, PPIF, PLCG2, NDUFB3, KRAS, PSMB3, NDUFA8, ADH1A, COX8A, JAK2, NDUFA9, IARS1, BTN1A1, FAS, TFR2, PKM, SLC5A5, TUBA4A, TYK2, UQCRFS1, NAXE, RASGRP2, NDUFA11, UCP3, NDUFA7, HLA-B, HEXA, IFNGR2, ADH1B, B2M, PGM3, SMARCA4, CHN1, NDUFA3, CD27, IL5, TNF, LSM8, PRKCA, SMAD4, ITGA2, CXCL11, MBP, SRP54, NDUFV1, NDUFS1, SLC25A19, LIMK1, SLC37A1, MT-CO1, FADD, NPM1, LPL, ARHGDIG, NDUFC2, FEN1, RAN, ATP2A2, SPI1, SIRT1, PABPC1, BAIAP2, RDH8, CSF3, ATP2A1, NDUFS2, GNA12, HSP90AA1, IRF2BPL, ARF6, OLA1, IRS2, FGG, PPP1R7, MT-ND4L, APOB, CBX1, KARS1, RASA3, MT-CO2, ITGB2, IL18BP, BMX, RAF1, STIP1, CACYBP, MT-CYB, UQCRH, STAT1, GRB14, OPHN1, BCR, NDUFB9, MMP2, RALBP1, VDAC2, TMEM184C, PDIA3, ADRB2, IMPDH2, SMAD1, RHO, IL18, PRKCG, GFI1B, VWF, NID1, SUCLG1, IKBKG, KIAA1549, YWHAG, WASF1, FAF1, MAPK8, DOK1, NDUFV2, PRKACA, AARS1, NOX1, CEBPB, NOXO1, CDH1, SIK2, ESR1, GYS2, SRC, CHGB, ITGA9, JAK1, PRTN3, BRAF, PPP2R1A, SMAD3, XRCC1, SOS1, IL1R1, TEK, DVL1, HRAS, PTPRF, CD14, RAC2, CDC42SE2, TNFRSF10C, HOXA10, GRHPR, MAPK3, AMY1A, CST1, IL1R2, SYNJ2, CSNK1G1, PYGB, RNF113B, PARD6A, STK24, TNIK, COX7A2L, RAPGEF6, NDUFB7, CTH, CCL22, PAK2, COPA, TLR2, BMP1, ARHGEF1, RAP1GDS1, FES, KTN1, DCTN2, PIK3R2, BTG2, PRRT2, SLC3A2, FH, COL13A1, PYGM, BDNF, BDKRB2, MDH2, EIF4A2, G6PC1, SYT1, PAX7, LTA, RIPK2, IFNG, RRM2, RPS27A, ACTN4, FTSJ1, AR, COXFA4, MECR, PRPF31, ACACB, PLS1, NRAS, CD44, ACSS2, AKT1, KRIT1, CCN2, PRKCI, XRCC3, PRKCQ, AOX1, PGM5, UQCRQ, PRDX4, PCK2, CYBA, FBLN5, PSMB2, PDPK1, PIK3R3, PABPC4, CDKN1A, EIF5A2, CRK, MLST8, SP1, DEF6, CYC1, RTKN, AHCY, PDGFA, SUCLA2, TRIO, NCKAP1, PRKN, NDUFS8, CBX3, IL9, NDUFA1, SNRNP200, ADK, SLC5A8, PUM1, RAC1, HLA-DRA, METAP2, MAPK1, RPS6KB1, ACAT1, ALK, MT-ND3, MT-CO3, SELE, PTPRC, IVL, ARFIP2, SOD1, EIF1B, CASP7, MCC, AIMP1, NOSIP, NOXA1, NOSTRIN, MPI, PTPN1, RAB1A, NDUFAB1, ERCC4, ITGAD, ITGAM, NDUFB6, RHOC, ADH4, PSMD8, PRKCZ, PAK5, HNF4A, STAT6, STAT3, ADA, NID2, BCAT2, PUM2, NDUFV3, CHUK, NDUFA13, HSPA4, RHOQ, STAT2, LTF, CD4, INS, SNRPF, CSNK2A1, PAK1, DYRK1A, BCL2L1, ITGAL, PIK3CA, ATP6V1A, MAP3K11, GCH1, FBN1, RAB4A, CD28, FER, CYFIP1, FMNL1, EGF, FHL2, FBLN1, MYH8, NFATC1, AP3S1, RAPGEF5, APBB1IP, FHOD1, PLA2G4A, LIMK2, PIGR, CYBB, IL15, IDH3B, PLXNB1, IKBKE, LAMA1, ELANE, RASGRF1, ARHGEF7, CAT, CDC42SE1, DARS1, COX6C, ELMO1, CTSG, VWA1, YWHAE, COX7C, COX4I1, PPP2R5A, FCER2, IRF2, GRN, COX6B1, RCC2, NTRK1, RASSF5, DNAJB5, PABPC3, GSK3B, PSMB10, DNAJB1, NDUFB4, AIFM1, JAK3, DOCK8, EDNRB, TTR, IQGAP1, POLE2, PLS3, PARD6B, NCF2, NDUFC1, RCC1, ACACA, IMPDH1, VAV3, SPAG1, EZR, PFKM, CSNK2B, TIAM1, VDAC3, ICMT, PFKL, IFNGR1, IL2RG, DDX20, NDUFA12, KITLG, RNF113A, RALGDS, CDC42, FDPS, SNX6, CXCR3, ICAM3, NMT1, ATN1, UBTF, NDUFB8, CD69, IL4, SPN, CASP1, GRB2, IL13, IL2RB, EIF5A, CST4, UQCRB, COL4A3, GDA, CD68, NCF1, ATP5F1C, SLC7A8, ARL6IP1, PTPRO, AIFM3, CCL17, TRAF6, C3, VAV1, NDUFS5, PRELP, NDUFB11, BCAT1, CXCL10, SLC5A6, NDUFB1, SOCS3, NDUFS6, CD58, CXCL8, GSR, STAU1, ARHGDIB, NDUFA10, ACTB, FYN, FGF2, DDX6, RASA1, PFAS, EIF4A1, CASP3, MAPK9, RAD51, RAP1B, UBA1, NDUFB2, EPX, PIP4K2A, NDUFS7, DVL2, SLC37A2, VHL, DOCK2, FOXG1, APEX1, HDLBP, SOCS1, MT-ND2, PLIN2, CYFIP2, NDUFA2, ADH5, AGPAT2, ITPA, AFDN, PTK2B, RPSA, VDAC1, CD2, APOC2, GAST, TBC1D3, PRDX1, ACTA1, SAA2, SELL, CREBBP, NDUFS3, IFNB1, MSN, VCAM1, PIK3R1, BAD, UCP2, ROCK1, ANGPT1, FBLN2, APOA1, SLC2A4, YWHAZ, GYS1, ATIC, PRDX2, NUMA1, IDH3G, ERCC1, MPG, UQCR11, PDGFB, EIF2AK2, FLNA, PRPF40A, BRK1, FGFBP1, PTGFR, MTNR1A, PPIE, XRCC2, CD80, CAV1, HSD17B1, CDC42BPG, GET4, COX5B, TGFBR1, NFKBIA, CP, ITGB1, OCRL, FOXO4, RCL1, MT-ND5, MAP3K4, LEP, APOC3, IL2RA, NHLH1, NDUFA5, MT-ND4, TRAM1L1, ITGB7, UCP1, DMAC2L, APOE, CTLA4, ITGA5, FOXO3, FGF7, PTP4A2, ARHGEF2, MOB4, CDC25A, NHERF1, ITGA4, UQCRC1, COX5A, NARS1, AURKA, TFRC, NPEPPS, COX7B, RPS3A, NCK1, THNSL1, CSF2, ATF7IP, HDAC1, GHR, A2M, COIL, ARHGAP15, IGF1R, RGS14, DIAPH1, PTK2, NOS2, CD40, IRF2BP2, YWHAB, STAT4, RASGRP4, CUL1, LAG3, RABAC1, RHOB, RAP1A, GRAP2, CASP4, IL1RAP, SH3BP1

Column: 1755-8794-3-45-S2.XLS-Key_genes-Unnamed_1
Caption: Candidate genes, responsible for the diseases (T**2**)  Additional file 2Complete 'text-mined' data set  Click here for file
Genes (8): BCR, AKT1, SMAD4, SMAD3, CAV1, ICAM1, SRC, HSP90AA1

Column: 1755-8794-3-45-S2.XLS-Key_genes-Unnamed_2
Caption: Candidate genes, responsible for the diseases (T**2**)  Additional file 2Complete 'text-mined' data set  Click here for file
Genes (9): GRB2, NCOA2, SMAD2, MAPK1, MAPK14, GNAI1, EP300, SP1, SERPINE1

Column: 1755-8794-3-45-S2.XLS-Key_genes-Unnamed_3
Caption: Candidate genes, responsible for the diseases (T**2**)  Additional file 2Complete 'text-mined' data set  Click here for file
Genes (16): YWHAZ, FHL2, CREBBP, PYGL, FOXO1, PYGB, PRKACA, IRS1, STAT3, ESR1, NFKB1, STAT1, PYGM, SMARCA4, HNF4A, YWHAG

Column: 1755-8794-3-45-S2.XLS-Key_genes-Unnamed_4
Caption: Candidate genes, responsible for the diseases (T**2**)  Additional file 2Complete 'text-mined' data set  Click here for file
Genes (7): PIK3CB, MAPK11, PIK3CA, ARHGEF7, CD44, PTPN6, PIK3R1

Column: 1755-8794-3-45-S2.XLS-Key_genes-Unnamed_13
Caption: Candidate genes, responsible for the diseases (T**2**)  Additional file 2Complete 'text-mined' data set  Click here for file
Genes (18): CTLA4, PDIA3, IFNGR2, GRAP2, CEBPB, JAK1, SYT1, PRRT2, ITGAL, JAK2, CSF2, CD40, PTPRC, CD2, ITGB2, CD28, STAT2, STAT4

Column: 1755-8794-3-45-S2.XLS-Key_genes-Unnamed_14
Caption: Candidate genes, responsible for the diseases (T**2**)  Additional file 2Complete 'text-mined' data set  Click here for file
Genes (5): PPARG, AGT, ACE, GNAI3, GNB3

Column: 1755-8794-3-45-S2.XLS-Key_genes-Unnamed_15
Caption: Candidate genes, responsible for the diseases (T**2**)  Additional file 2Complete 'text-mined' data set  Click here for file
Genes (7): INSR, IL1RN, GCK, NR3C1, INS, ADRB2, IGF1

Column: 1755-8794-3-45-S2.XLS-Key_genes-Unnamed_19
Caption: Candidate genes, responsible for the diseases (T**2**)  Additional file 2Complete 'text-mined' data set  Click here for file
Genes (21): PAK2, SOD2, PGM1, CDKN1A, ARF6, RAC1, IMPDH2, SOD3, RAF1, PGM5, ARHGDIA, ESR1, MDH2, ATIC, PRKCA, ACTN4, CDH1, STAT1, SYT1, FTSJ1, VHL

Column: 1755-8794-3-45-S2.XLS-Key_genes-Unnamed_20
Caption: Candidate genes, responsible for the diseases (T**2**)  Additional file 2Complete 'text-mined' data set  Click here for file
Genes (21): NR0B2, APOE, ALMS1, NR3C1, AR, UCP3, NCOA3, PPP1R3A, MCC, CAPN10, ADRB2, HLA-B, INSR, IRS2, HSPA1B, PGR, TNF, IGF1, ENPP1, HNF1A, VDR

Column: 1755-8794-3-45-S2.XLS-Key_genes-Unnamed_21
Caption: Candidate genes, responsible for the diseases (T**2**)  Additional file 2Complete 'text-mined' data set  Click here for file
Genes (14): AGTR1, ADIPOQ, CDH13, DAXX, S100A9, BDKRB2, EFEMP2, MEF2A, PIK3R2, MAPK3, PML, TGFBR1, ACTN1, MAPK8

Column: 1755-8794-3-45-S2.XLS-Key_genes-Unnamed_22
Caption: Candidate genes, responsible for the diseases (T**2**)  Additional file 2Complete 'text-mined' data set  Click here for file
Genes (36): VAV1, IL1R2, IL17A, IFNB1, LIF, IL1B, SAA2, RPSA, CASP1, CD80, IFNG, IL15, IL18, CD69, IFNGR1, RASA1, FAS, ADK, LTA, PFKM, PFKL, PFKP, MMP26, PPP2R1A, TFRC, IL9, ALPK1, IL1R1, DPP4, IRF1, NCF1, IL1RAP, HLA-DRA, CD27, CXCR3, MBP

Column: 1755-8794-3-45-S2.XLS-Sheet1-BAD
Caption: Candidate genes, responsible for the diseases (T**2**)  Additional file 2Complete 'text-mined' data set  Click here for file
Genes (16): GSK3B, PDK1, PPARGC1A, PHKA2, MAP2K3, TSC2, MAPK8, EXOC7, MAP2K4, TSC1, MAP3K5, GYS1, PDK2, TRIP10, CDKN3, FOXO1

Column: 1755-8794-3-45-S2.XLS-Sheet1-AKT
Caption: Candidate genes, responsible for the diseases (T**2**)  Additional file 2Complete 'text-mined' data set  Click here for file
Genes (10): PRKCZ, PTPRF, PRKCE, XYLT2, ZHX2, MAPK8, INSR, PRKCQ, GRB2, INS

Column: 1755-8794-3-45-S2.XLS-Sheet1-ITGB
Caption: Candidate genes, responsible for the diseases (T**2**)  Additional file 2Complete 'text-mined' data set  Click here for file
Genes (7): PRRT2, PTK2, XYLT2, SRC, FYN, GRB2, SHC1
